Paper: PMC11161315
Source: Rummagene, which extracts columns of genes from supplementary tables. Genes are given as human symbols even where the study used another organism, and not in the table's order.

Column: v319.xml-Table_2-Gene
Genes (5): ADAR, ATP1A3, CASR, DNMT3A, GNB1
